Paper: PMC9136636
Gene lists read by software from the paper's tables and supplementary files (Rummagene). Names were converted to human gene symbols, whatever the organism studied; row order is not kept.

Column: fsoa-08-795.nxml-Table_1-Histologic_subtype
Caption: **Table 1**  Base line characteristics of patient cohortCCSESMPNSTGISTASPSUPSLMSLPSDd CS
Genes (5): STS, CCS, IRF6, HMBS, TP63
